Source: Rummagene, which extracts columns of genes from supplementary tables. Genes are given as human symbols even where the study used another organism, and not in the table's order.

Genes (1868): AADAC, AARS1, ABCC8, ABCF1, ABCF2, ABCG2, ABHD2, ABHD6, ABLIM1, ABLIM3, ABT1, ACAT1, ACBD3, ACKR3, ACLY, ACO2, ACOT13, ACOT7, ACOX1, ACOX2, ACP1, ACSL5, ACTR2, ACTR3, ACVR1, ACVR1B, ACY1, ADA, ADAM19, ADCY7, ADD3, ADGRG1, ADGRG2, ADH5, ADH6, ADIPOR1, ADK, ADNP, ADNP2, ADORA2B, ADPGK, ADSL, AFF1, AGFG2, AGPAT1, AGT, AHCY, AHCYL1, AHI1, AHNAK, AHNAK2, AIFM1, AIMP2, AIP, AK2, AKAP1, AKAP11, AKAP13, AKAP9, AKIP1, AKR1B1, AKR7A2, ALAS1, ALDH1B1, ALDH2, ALDH3A2, ALDH9A1, ALDOA, ALDOC, ALG13, ALG3, ALMS1, ALOX5, AMD1, AMIGO2, AMMECR1, ANAPC15, ANAPC5, ANGEL2, ANK3, ANKLE2, ANKMY2, ANKRD10, ANKRD11, ANKRD36B, ANXA3, ANXA6, AP1M2, AP2S1, APEH, API5, APLP1, APOC1, APPBP2, APPL2, APRT, AQP1, AQP3, AQR, ARF3, ARFGEF1, ARHGAP1, ARHGAP29, ARHGAP5, ARHGEF12, ARHGEF18, ARID4B, ARIH1, ARL1, ARL2, ARL4C, ARL6IP5, ARMCX3, ARPC3, ARPP19, ASAP1, ASAP2, ASGR1, ASMTL, ASNS, ASNSD1, ASPH, ASS1, ASXL2, ATF4, ATG12, ATL2, ATMIN, ATP1B1, ATP2B1, ATP2B4, ATP5F1A, ATP5F1B, ATP5F1C, ATP5F1D, ATP5MC1, ATP5MC3, ATP5MF, ATP5MJ, ATP5PD, ATP6AP2, ATP6V0C, ATP6V0D1, ATP6V1B2, ATP6V1F, ATP6V1G1, ATP7A, ATP8B1, ATP9A, ATR, ATXN1, ATXN2L, AURKA, AURKB, B9D1, BABAM1, BAMBI, BARD1, BATF3, BAZ1A, BAZ2B, BCAT2, BCL2L1, BCL3, BCS1L, BDH2, BEAN1, BHLHE40, BHLHE41, BIK, BIRC2, BIRC5, BLTP1, BLVRA, BLVRB, BMAL2, BMI1, BMP1, BMP4, BMP6, BMS1, BNIP2, BNIP3, BPTF, BRCC3, BRD2, BRD4, BSG, BTAF1, BTG1, BUB3, BYSL, C19orf53, C1QBP, C1R, C1S, C2CD5, C5orf15, C6orf62, CA11, CA9, CAB39, CACNB3, CADM1, CALB2, CALD1, CALM3, CALR, CAMSAP2, CAND1, CAP2, CAPG, CAPRIN2, CARD10, CARHSP1, CARS1, CASP6, CAST, CAT, CAV2, CAVIN1, CAVIN3, CBFB, CBLB, CBR1, CBS, CBX8, CCDC47, CCDC51, CCDC85B, CCL2, CCL20, CCN2, CCNB1, CCNB2, CCND1, CCNL1, CCPG1, CCT5, CCT7, CD14, CD24, CD2AP, CD320, CD44, CD46, CD47, CD55, CD58, CD59, CD63, CD9, CDC123, CDC14B, CDC20, CDC25B, CDC25C, CDC37, CDC42, CDC42EP3, CDC45, CDC50A, CDCA3, CDH17, CDH19, CDH2, CDK16, CDK17, CDK19, CDK2AP1, CDK5, CDKN3, CDS2, CDV3, CEACAM5, CEACAM6, CELF1, CELSR1, CENPA, CENPM, CENPN, CEP170, CEP350, CEP68, CERT1, CETN2, CFAP20, CFB, CFD, CFH, CFI, CFLAR, CHCHD2, CHD1, CHD1L, CHD8, CHD9, CHEK2, CHMP1B, CHMP2B, CHST3, CHST7, CIAO2B, CIAPIN1, CIDEB, CIDEC, CKAP4, CKS1B, CLCN3, CLIC1, CLIC4, CLIP2, CLK1, CLPB, CLPP, CLTA, CMPK1, CMTM6, CNOT2, COA1, COA3, COA4, COCH, COL18A1, COL1A1, COL4A1, COL4A2, COL4A3, COL4A6, COL5A1, COL5A2, COL7A1, COLGALT1, COMMD4, COPE, COPS6, COPS7A, COQ10B, COQ6, COQ7, COQ9, CORO2B, COTL1, COX10, COX5B, COX6A1, COX6B1, COX7B, COX8A, CP, CPNE3, CPT1A, CPT2, CREB1, CRK, CROT, CRYAB, CSDE1, CSF1, CSNK1A1, CSNK2A1, CSNK2B, CSRP1, CSRP2, CSTF2, CTBP2, CTNNA1, CTNND1, CTSB, CTSC, CTSL, CTSS, CTTNBP2NL, CUEDC1, CUL3, CUTC, CUX1, CXADR, CXCL5, CXCL8, CYB5A, CYB5B, CYC1, CYP1B1, CYP3A5, CYREN, DAAM1, DAB2, DAPK1, DARS2, DBT, DCAF10, DCAF11, DCAF7, DCPS, DCTN3, DCTN5, DCTPP1, DCXR, DDC, DDIT3, DDOST, DDT, DDX28, DDX3X, DDX3Y, DDX41, DDX5, DDX56, DEFB1, DEGS1, DENR, DERL1, DESI2, DFFA, DGKD, DHCR24, DHCR7, DHPS, DHRS2, DHRS3, DHRS4, DHX30, DICER1, DIMT1, DIP2A, DIXDC1, DKK1, DLAT, DMTF1, DMXL2, DNAJA1, DNAJA2, DNAJA3, DNAJC10, DNAJC12, DNAJC15, DNM2, DNPH1, DNTTIP2, DOK4, DPAGT1, DPH1, DPM3, DPP8, DPYSL3, DRAM1, DRG1, DSE, DSG2, DSP, DST, DUSP1, DUSP5, DUSP6, DYNC1H1, DYNC1LI2, DYNC2LI1, DYNLRB1, DYNLT3, DYRK2, EBP, ECHS1, ECI1, ECI2, ECM1, ECPAS, EDEM2, EEF1A2, EFEMP1, EFNA1, EGFR, EHBP1, EI24, EIF1AX, EIF2S2, EIF3A, EIF3D, EIF3I, EIF3K, EIF4A1, EIF4A3, EIF4EBP1, EIF4G1, EIF4G2, EIF4G3, EIF4H, EIF5, EIF5A, EIF5B, EIF6, ELAVL1, ELF1, ELK3, ELMO1, ELOA, ELP1, ELP3, ELP4, ELP5, EMC1, EMC6, EMC9, EMD, EMG1, EMP2, ENAH, ENO1, ENTPD4, EPAS1, EPB41L2, EPCAM, EPHB2, EPHX2, EPM2AIP1, EPOR, EPS8, ERBIN, ERI3, ERLIN1, ERMP1, ESF1, ESRRA, ETFB, ETNK1, ETS2, ETV5, EXO1, EXOC1, EXOSC2, EXOSC4, EXOSC5, EXOSC7, F12, F2, F2RL1, F3, F5, FA2H, FADS1, FAH, FAHD2A, FAM111A, FAM114A1, FAM171A1, FAM86B1, FAM89B, FANCL, FARSA, FASTKD4, FBL, FBXL5, FBXO11, FBXO21, FBXO28, FBXO31, FBXO38, FBXO9, FBXW12, FBXW2, FDFT1, FDX1, FDXR, FEM1B, FEN1, FERMT1, FERMT2, FEZ2, FGD6, FGFR1, FH, FHOD3, FIS1, FJX1, FKBP1A, FLNA, FLNB, FLOT1, FLRT3, FMNL2, FMR1, FN1, FNBP1, FNBP1L, FNBP4, FNDC3A, FNDC3B, FNTB, FOCAD, FOLR1, FOXO3, FOXP1, FRYL, FST, FSTL1, FSTL3, FTH1, FUBP1, FZD5, FZD6, FZD7, G6PC3, GABARAPL2, GABPB2, GABRA5, GADD45GIP1, GAL3ST1, GALNS, GALNT1, GALNT10, GALNT11, GALNT12, GALNT14, GALNT4, GALNT7, GAMT, GAPDH, GAPDHS, GART, GATAD1, GATB, GATD3, GATM, GCC2, GCLC, GCLM, GDF15, GEMIN4, GET3, GFOD1, GGCX, GGNBP2, GHITM, GINS2, GJA1, GLDC, GLIPR1, GLRX, GLRX2, GLRX3, GLRX5, GLS, GLUD1, GLUD2, GLUL, GMPR2, GMPS, GNAQ, GNAS, GNPTAB, GOLGA3, GOLGA4, GOLGA8B, GOLGB1, GOLPH3L, GOT1, GOT2, GPATCH3, GPI, GPR161, GPRC5A, GPX3, GRB10, GRHPR, GRIP2, GRK5, GRPEL1, GSE1, GSK3B, GSN, GSPT1, GSR, GSS, GSTM2, GSTM4, GSTZ1, GTF2H1, GTF2H3, GTPBP8, GYG1, H1-2, H2AC25, H2AX, H2AZ1, H2AZ2, H2BC12, H3-3B, HACD2, HADH, HADHB, HAUS2, HAUS7, HAVCR1, HAX1, HCCS, HDGFL3, HDHD5, HELLS, HELZ, HEMK1, HERC1, HES1, HFE, HGSNAT, HHIPL2, HIF1AN, HIGD2A, HILPDA, HIPK1, HIRIP3, HLA-A, HLA-DMB, HMBOX1, HMBS, HMGA1, HMGA2, HMGCL, HMGN2, HMMR, HMOX1, HMOX2, HNRNPA3, HNRNPH1, HNRNPH3, HNRNPK, HNRNPL, HNRNPU, HOMER3, HOXA7, HOXC6, HP1BP3, HPD, HPGD, HSD17B10, HSD17B8, HSP90AA1, HSP90AB1, HSP90B1, HSPA2, HSPA9, HSPG2, HSPH1, HTRA1, HYAL1, ICAM1, ICE1, ID1, ID2, IDE, IDH3A, IDH3B, IDS, IFI30, IFRD2, IFT57, IFT81, IGF1R, IGF2BP3, IGFBP5, IGFBP7, IGFLR1, IL13RA1, IL17RC, IL18, IL1R1, IL32, IL6ST, ILF3, IMP3, IMP4, IMPDH2, INAVA, INHBB, INPP4B, INSL4, IPO4, IPO7, IQGAP1, IRS1, ITGA2, ITGA6, ITGAV, ITGB4, ITGB5, ITPR3, ITPRID2, ITSN2, IVNS1ABP, JADE1, JAG1, JAK1, JAM3, JMJD1C, JUN, JUNB, JUP, KANK1, KAT6A, KAT8, KATNB1, KBTBD2, KCNJ16, KCNJ6, KDELR2, KDELR3, KDM3A, KDM6B, KHDC4, KHDRBS1, KIAA0232, KIDINS220, KIF11, KIF14, KIF20A, KIF2C, KIF3C, KIF5B, KLC1, KLF10, KLF13, KLF4, KLF5, KLF6, KLF7, KLHDC3, KLHL20, KLHL23, KLHL24, KMT2A, KMT5B, KNTC1, KPNA1, KPNA3, KPNB1, KRAS, KRT16, KRT17, KRT19, KRT4, KRT6B, KTN1, KXD1, LAGE3, LAMA3, LAMB1, LAMB3, LAMC2, LAMP1, LANCL1, LAPTM4A, LARP4, LARP6, LARS1, LARS2, LAS1L, LBH, LBP, LDLR, LDOC1, LEMD3, LEPROT, LEPROTL1, LGALS1, LGALS3BP, LGALS4, LGMN, LGSN, LGTN, LIMS1, LITAF, LONP1, LONP2, LOXL1, LPP, LRRC23, LRRC59, LRRFIP1, LSM12, LSM14A, LSM2, LSM4, LTBP1, LTBP3, LUC7L3, LY6E, LYPLA1, MACF1, MAF, MAGEA3, MAGEA6, MAOB, MAP1LC3B, MAP4K4, MAP4K5, MAP7, MAPK6, MAPKAPK3, MAPRE2, MAST4, MATR3, MB, MBD4, MBNL1, MBNL2, MBP, MBTPS1, MCCC2, MCFD2, MCM2, MCM4, MCM5, MCM7, MDFIC, MDH2, MECR, MED1, MED13, MED23, MEF2A, MEGF9, MEN1, MEST, MET, METRN, METTL22, METTL3, MEX3C, MFAP5, MFHAS1, MFN2, MFSD12, MIA3, MICU1, MICU2, MID1IP1, MIPEP, MIS12, MKI67, MKKS, MLLT11, MLX, MMP10, MMP2, MMP24, MMP7, MMUT, MOB1A, MON2, MORC4, MPDZ, MPHOSPH10, MPI, MPV17, MPZL1, MRPL11, MRPL12, MRPL16, MRPL17, MRPL18, MRPL22, MRPL23, MRPL24, MRPL34, MRPL35, MRPL39, MRPL4, MRPL40, MRPL49, MRPL57, MRPL58, MRPS10, MRPS11, MRPS12, MRPS14, MRPS16, MRPS18A, MRPS18B, MRPS2, MRPS22, MRPS27, MRPS28, MRPS30, MRPS7, MRTFB, MRTO4, MSLN, MSMO1, MSRB1, MTCH2, MTDH, MTF2, MTHFD1, MTHFD2, MTMR11, MTMR9, MTSS1, MTX1, MUC1, MUC16, MUC3B, MYC, MYCBP2, MYDGF, MYL6, MYO1D, MYO1F, MYO5C, MYO6, MYOF, N4BP2L2, NAA15, NAA35, NAA50, NAB1, NACC1, NADK, NAGPA, NAP1L1, NASP, NAT10, NAV2, NBEAL2, NBN, NCAPD2, NCAPD3, NCAPH, NCF2, NCOA1, NCOA3, NCOR1, NDC1, NDRG3, NDUFA2, NDUFA3, NDUFA6, NDUFA7, NDUFA8, NDUFA9, NDUFAB1, NDUFAF3, NDUFB1, NDUFB11, NDUFB6, NDUFB8, NDUFC1, NDUFS2, NDUFS3, NDUFS7, NDUFS8, NDUFV1, NEBL, NECAB3, NEDD4, NEDD4L, NEDD9, NEFL, NELFE, NET1, NEU1, NFAT5, NFATC2IP, NFE2L1, NFE2L2, NFIB, NFKBIA, NFS1, NFYC, NHERF1, NHP2, NIPBL, NIPSNAP1, NIT1, NKTR, NLE1, NME1, NME4, NMI, NMT1, NNMT, NNT, NOC2L, NONO, NOP16, NOTCH3, NPM3, NPRL3, NPTX1, NQO1, NR0B1, NR2C1, NR2F6, NR3C1, NREP, NRG1, NRIP1, NRP1, NRP2, NSL1, NT5E, NTHL1, NTS, NUAK1, NUCB2, NUCKS1, NUDT1, NUDT2, NUDT21, NUDT4, NUP210, NUP93, NUPR1, NXN, OAS1, OAZ1, OAZ2, OBSL1, ODR4, OFD1, OGA, OLA1, OLFML3, OPHN1, OPTN, OSBPL10, OSBPL8, OXA1L, OXSM, P2RX5, P4HTM, PAAF1, PAFAH1B1, PAFAH1B3, PAICS, PAK2, PALLD, PAM, PAPPA, PARD3, PARL, PARP4, PAWR, PAXBP1, PBK, PBLD, PBX1, PCBD1, PCBP2, PCCB, PCDH9, PCK2, PCM1, PCMTD2, PCNA, PCNX2, PCSK5, PCYOX1, PCYOX1L, PDCD2, PDCD6, PDE4B, PDE4C, PDE4D, PDGFA, PDHA1, PDHB, PDIA4, PDK2, PDK3, PDLIM5, PDLIM7, PDSS1, PDXK, PDZK1IP1, PECR, PEMT, PER2, PFAS, PFDN6, PFKM, PFKP, PGF, PGK1, PGM1, PGRMC2, PHB1, PHF20L1, PHGDH, PHIP, PHKB, PIAS1, PIAS2, PICALM, PIEZO1, PIGO, PIGP, PIK3C2A, PIK3R1, PIMREG, PIR, PKD2, PKN2, PLA2G4A, PLCB4, PLCXD1, PLEC, PLEK2, PLEKHA1, PLEKHA5, PLGRKT, PLIN2, PLK1, PLLP, PLOD2, PLPP1, PLPP3, PLSCR1, PLSCR4, PLXNA1, PMAIP1, PMEPA1, PMP22, PMS1, PMVK, PNISR, PNN, PNRC2, PODXL, POLD2, POLR1C, POLR2C, POLR2E, POLR2F, POLR2G, POLR2H, POLR2J, POLR2L, POLR3K, PON2, POP5, POP7, POPDC3, POR, PPARG, PPCDC, PPIB, PPIE, PPIF, PPIG, PPIH, PPP1CB, PPP1R12A, PPP1R7, PPP1R9A, PPP2R5E, PPP3CA, PPP5C, PPT1, PQBP1, PRAF2, PRDX2, PRDX4, PRDX6, PREP, PRKACB, PRKAR2A, PRKCH, PRKCI, PRKCSH, PRKD3, PRMT5, PROCR, PRODH2, PRP4K, PRPF31, PRPF40A, PRPF6, PRPS1, PRR11, PRRC2C, PRSS3, PRUNE1, PSAT1, PSD3, PSMB1, PSMB2, PSMB3, PSMB5, PSMB6, PSMB9, PSMC3, PSMD13, PSMD2, PSMD4, PSME3, PSME4, PTBP1, PTBP3, PTCD2, PTDSS1, PTGS2, PTP4A1, PTP4A2, PTPRF, PTPRK, PTS, PTTG1, PUM2, PURA, PUS7, PXMP4, PYCARD, PYCR1, PYGL, QKI, QPCT, QPRT, RAB11A, RAB14, RAB15, RAB21, RAB22A, RAB26, RAB27A, RAB31, RAB3B, RAB3GAP1, RAB3GAP2, RAB5A, RABGAP1, RABGEF1, RAD23A, RAD23B, RAD50, RAD51C, RAE1, RAI14, RALGAPA1, RALGAPB, RANBP1, RANBP2, RANBP6, RANGRF, RAP1B, RAP1GAP, RAP1GAP2, RAP2A, RAP2C, RAPGEF2, RARRES1, RASA1, RASA2, RASGRP1, RASSF2, RBBP6, RBCK1, RBFOX2, RBKS, RBM23, RBM39, RBM41, RBMS1, RBP1, RBPJ, RC3H2, RCC1L, RCN2, RDH14, RDX, RECQL, REEP5, RER1, REV1, RFC2, RFC4, RFC5, RFK, RFX5, RHCG, RHEB, RHOB, RHOD, RHOQ, RIN2, RIOK3, RITA1, RLIG1, RNASEH2A, RND3, RNF111, RNF123, RNF13, RNF138, RNF38, RNF43, RNF5, RNPEP, RO60, ROBO1, ROBO2, ROCK1, ROCK2, RPA1, RPA3, RPL22, RPN2, RPS6KA1, RRAS2, RRM2, RRP12, RSL1D1, RSRP1, RTN4, RUFY3, RUVBL1, RUVBL2, RYBP, S100A2, S100A4, S100P, SACS, SAMD4A, SAR1A, SCAF11, SCAMP3, SCD, SCNN1A, SCPEP1, SDC4, SDF4, SDHA, SDHB, SEC14L1, SEC23B, SEC24A, SEC31A, SEC62, SEC63, SEMA3C, SENP6, SEPHS1, SEPHS2, SERINC1, SERP1, SERPINA3, SERPINB7, SERPINE1, SERPINE2, SERPINF1, SETD5, SETX, SF3B1, SF3B5, SFN, SFPQ, SFRP1, SGK2, SGMS1, SH3BGRL, SH3BP5, SH3GLB1, SHC1, SHMT1, SHMT2, SHOC2, SHTN1, SIDT1, SIGIRR, SIGMAR1, SIRT1, SIVA1, SKAP2, SKIC3, SKIL, SLC12A7, SLC17A3, SLC1A5, SLC20A1, SLC25A11, SLC25A15, SLC25A16, SLC25A24, SLC25A36, SLC25A5, SLC26A2, SLC27A2, SLC27A5, SLC2A3, SLC30A1, SLC30A5, SLC35E1, SLC38A1, SLC38A6, SLC39A6, SLC3A2, SLC5A3, SLC7A11, SLCO1B3, SLIRP, SLK, SLPI, SLTM, SMAD2, SMAD3, SMARCA5, SMARCE1, SMC3, SMC4, SMC6, SMURF2, SNAP23, SNCG, SNRNP25, SNRNP40, SNRPA, SNRPB, SNU13, SNUPN, SNX1, SNX6, SOCS2, SOCS5, SOX15, SOX17, SOX4, SOX9, SP100, SP3, SPAG5, SPARC, SPAST, SPATS2, SPATS2L, SPDL1, SPG11, SPHK1, SPINT2, SPOCK1, SPRY2, SPTAN1, SPTBN1, SPTLC1, SQLE, SQSTM1, SREBF1, SREK1, SRM, SRPK1, SRPK2, SRPX, SRRM2, SRSF6, SRSF7, SRSF9, SSB, SSRP1, ST3GAL5, ST6GAL1, STAT1, STAT4, STBD1, STC1, STC2, STIP1, STK32B, STK38, STK38L, STOML2, STX16, STX2, STX7, STYXL1, SUCLG1, SUCLG2, SUCO, SULT1A1, SULT1A2, SUPV3L1, SUZ12, SVEP1, SVIL, SWAP70, SYNCRIP, SYNE2, SYNGR3, SYT13, SZRD1, TACC1, TACC3, TACO1, TAF1D, TAGLN, TARS2, TASOR, TASOR2, TAX1BP1, TBC1D8, TBCB, TCEA1, TCERG1, TCF12, TCF7, TCF7L1, TCF7L2, TCIM, TCN1, TCP1, TCTN3, TDG, TDP1, TDRD7, TENT2, TES, TESC, TEX264, TFF1, TFRC, TGFB1I1, TGFBI, TGM2, THBD, THBS1, THOC2, THUMPD1, TIA1, TIMM10, TIMM17B, TIMM23, TIMM44, TIMM8B, TIPARP, TIPIN, TIPRL, TJP1, TJP2, TK1, TKT, TLE1, TLK1, TM4SF1, TM4SF20, TM4SF4, TM4SF5, TM7SF3, TM9SF3, TM9SF4, TMBIM1, TMBIM4, TMCC1, TMED1, TMEM123, TMEM131, TMEM132A, TMEM161A, TMEM177, TMEM187, TMEM230, TMEM260, TMEM41B, TMEM47, TMEM50A, TMEM70, TMEM80, TMEM87A, TMF1, TMX2, TNFAIP2, TNFAIP3, TNFAIP6, TNFAIP8, TNFRSF10B, TNFRSF1A, TNIP1, TNKS2, TNNT1, TNPO1, TNS1, TOLLIP, TOMM22, TOP2A, TOP2B, TOR1AIP1, TOR1AIP2, TP53I3, TP63, TPD52, TPGS2, TPI1, TPM1, TPM4, TPPP3, TPST1, TPX2, TRA2A, TRAF5, TRAM1, TRAP1, TRAPPC2L, TRAPPC4, TRAPPC8, TRIB3, TRIM24, TRIM26, TRIM29, TRIM33, TRIM8, TRIO, TRIP12, TRIP4, TRMT112, TRMT5, TSC22D2, TSFM, TSN, TSNAX, TSPAN4, TSPAN8, TSTD2, TTC3, TTC4, TTF1, TUBA1A, TUBA4A, TUBD1, TUBG1, TUFM, TUFT1, TUG1, TUSC2, TXN2, TXNDC9, TXNL4A, TYMS, U2SURP, UBD, UBE2A, UBE2D2, UBE2E1, UBE2G1, UBE2H, UBE2I, UBE2L6, UBE2M, UBE3A, UBN1, UBR2, UBR4, UBR5, UBXN4, UCK2, UCP2, UNC93B1, UPF2, UPF3A, UPF3B, UPP1, UQCC1, UQCR10, UQCRC1, UQCRC2, UQCRFS1, UQCRH, URI1, USH1C, USP1, USP14, USP33, USP34, USP47, USP48, USP9X, UTP14C, UXT, VAC14, VAMP8, VARS1, VASH2, VCAN, VCL, VCP, VDAC2, VEGFA, VEZF1, VGLL4, VIL1, VIM, VKORC1, VPS13B, VPS13C, VPS37B, VPS4B, WAPL, WARS1, WASHC4, WBP11, WBP2, WDR1, WDR74, WDR77, WDR83OS, WIPF1, WNK1, WNT10B, WSB1, WWC2, WWTR1, XPO1, YARS1, YES1, YIPF6, YME1L1, YPEL5, YTHDC1, YTHDF3, YWHAB, YY1, ZBED2, ZBED5, ZBTB1, ZBTB20, ZBTB38, ZC2HC1A, ZC3H11A, ZC3H13, ZC3H14, ZC3H15, ZC3H7B, ZC3HAV1, ZDHHC11, ZDHHC17, ZDHHC7, ZFAND6, ZFC3H1, ZFHX3, ZFP36L1, ZFP36L2, ZFR, ZFYVE16, ZHX2, ZKSCAN1, ZMAT4, ZMYM2, ZMYM4, ZMYND11, ZNF12, ZNF148, ZNF160, ZNF185, ZNF189, ZNF195, ZNF22, ZNF24, ZNF26, ZNF266, ZNF281, ZNF292, ZNF302, ZNF331, ZNF430, ZNF45, ZNF467, ZNF562, ZNF573, ZNF587, ZNF638, ZNF84, ZNRD2, ZRSR2, ZYX
Column: 1471-2164-9-521-S9.xls-Supplemental_Table_S5-Unnamed_1
Caption: While gene expression differences between A54**9**  Additional file 9Differential expression in A549 xenografts and A549 cell cultures. Probe sets showing differential expression in A549 xenografts and A549 cell cultures are provided  Click here for file

Genes (1559): AADAC, ABCA5, ABCC3, ABCD3, ABCF2, ABHD2, ABI2, ABLIM1, ABT1, ACADVL, ACAT1, ACBD3, ACKR3, ACLY, ACOT13, ACOT7, ACP1, ACTB, ACTN1, ACTR1A, ADA, ADARB1, ADD2, ADD3, ADGRG1, ADH5, ADH6, ADI1, ADIPOR1, ADK, ADM, ADORA1, ADORA2B, ADSL, AFF1, AGFG1, AGL, AGR2, AHCY, AHI1, AHNAK, AHNAK2, AIMP2, AK2, AKAP1, AKAP13, AKAP9, AKR1C1, AKR7A2, AKTIP, ALDH3A2, ALDH7A1, ALDOA, ALDOC, ALG13, ALMS1, ALOX5, ALOX5AP, ALPK1, AMACR, AMOTL2, ANAPC15, ANGPTL4, ANKMY2, ANKRD10, ANP32A, ANP32B, ANPEP, ANXA1, ANXA10, ANXA13, ANXA3, ANXA4, ANXA6, AP1G2, AP1S2, AP2B1, AP2M1, AP2S1, APOBEC3B, APOH, APPBP2, APRT, AQP1, AQP3, ARF3, ARF6, ARFGEF1, ARHGAP26, ARHGAP29, ARL1, ARL6IP5, ARL8B, ARMCX3, ARPC1A, ARPC4, ARSL, ASAH1, ASCC1, ASL, ASNS, ASRGL1, ASS1, ATG12, ATG4B, ATG7, ATL2, ATP10A, ATP13A2, ATP1B1, ATP5F1B, ATP5MC3, ATP5MF, ATP5MJ, ATP5PO, ATP6V0A1, ATP8B1, ATP8B2, ATP9A, ATR, AURKA, AURKB, AXL, B2M, BABAM1, BAG1, BAG3, BAMBI, BANF1, BAZ1A, BAZ2B, BCAR3, BCAS4, BCAT1, BCAT2, BCKDK, BCL3, BCL6, BCL7C, BCLAF1, BDH2, BDKRB2, BDNF, BEAN1, BEX3, BHLHE41, BICC1, BIRC2, BIRC5, BMP6, BNIP3, BNIP3L, BPTF, BRCC3, BSG, BUB1, BUB3, C14orf132, C19orf53, C1QBP, C1S, C2CD2, C2CD5, C5, C5orf15, CA12, CA9, CALM3, CALML4, CAMK2N1, CAMSAP2, CAP1, CAP2, CAPG, CAPRIN2, CARD10, CARHSP1, CARM1, CARS1, CASK, CASP6, CAST, CAT, CAV1, CAV2, CAVIN1, CBS, CCDC47, CCDC68, CCDC85B, CCDC86, CCDC91, CCL24, CCN1, CCNA2, CCNB1, CCNB2, CCNL1, CCPG1, CCT2, CCT3, CCT4, CCT5, CCT7, CD14, CD24, CD2AP, CD44, CD46, CD47, CD58, CDC123, CDC20, CDC25B, CDC25C, CDC42EP3, CDC45, CDCA3, CDCA4, CDCA8, CDH1, CDH11, CDH17, CDH4, CDK13, CDK16, CDK19, CDK5, CDK5RAP3, CDKN3, CEACAM1, CEACAM6, CENPA, CENPM, CENPN, CEP350, CEP55, CERT1, CES1, CFAP20, CFB, CFD, CFDP1, CFH, CFI, CFLAR, CHCHD2, CHCHD3, CHD9, CHMP2B, CHMP5, CHST1, CHST7, CIAO1, CIAO2B, CIDEC, CINP, CIRBP, CIT, CKS1B, CKS2, CLCN3, CLCN7, CLGN, CLIC1, CLIP2, CLK3, CLPP, CLU, CNN2, COA1, COCH, COL16A1, COL3A1, COL4A3, COL4A6, COL5A1, COL6A2, COL6A3, COPA, COPB1, COPE, COPS3, COPS6, COPS8, CORO1C, COTL1, COX5B, COX8A, CP, CPD, CPNE1, CPT1A, CRBN, CREB1, CREG1, CRISPLD2, CRKL, CROT, CRYAB, CRYM, CRYZ, CSNK1A1, CSNK1D, CSNK2A1, CSNK2B, CSRP1, CSRP2, CST3, CSTA, CTBS, CTNNAL1, CTNND1, CTPS1, CTSB, CTSC, CTSL, CTSS, CXCL1, CXCL2, CXCL5, CXCL8, CYB561, CYBA, CYC1, CYP3A5, CYP4F11, CYP4F3, CYRIA, DAB2, DAPK1, DARS2, DBI, DBN1, DBT, DCAF7, DCLRE1C, DCPS, DCTD, DCTN3, DCTN5, DCXR, DDAH1, DDC, DDHD2, DDIT4, DDR1, DDT, DDX10, DENND4C, DGUOK, DHPS, DHRS9, DIAPH2, DICER1, DIP2A, DKC1, DLAT, DLC1, DLGAP5, DNAAF5, DNAJA2, DNAJB6, DNAJB9, DNAJC10, DNAJC12, DNAJC15, DNAJC9, DNM1, DNMT1, DNTTIP2, DOK4, DPF2, DPM3, DPYSL3, DPYSL4, DR1, DRAP1, DRG1, DSE, DSG2, DSP, DST, DSTN, DUSP1, DUSP3, DUSP4, DUSP5, DUT, DYNC1LI2, DYNC2LI1, DYNLL1, DYNLT3, ECI1, ECM1, EEF1A2, EFCAB14, EFEMP1, EFHC1, EFHD2, EFNA1, EGLN1, EHD2, EHD4, EI24, EIF1AX, EIF2B3, EIF2B4, EIF3D, EIF3F, EIF3I, EIF3M, EIF4A1, EIF4G3, EIF4H, EIF5B, ELAVL1, ELF3, ELOA, ELP5, EMC8, EMD, EMG1, EMP2, ENC1, ENDOD1, ENO1, ENO2, EPAS1, EPB41L1, EPCAM, EPHA2, EPHX1, EPM2AIP1, EPOR, EPS8, EPS8L3, ERCC1, ERLIN1, ESPL1, EVL, EWSR1, EXOC1, EXOSC2, EXOSC7, F11R, F5, FA2H, FABP6, FADS1, FADS2, FADS3, FAHD2A, FAM13B, FAM162A, FAM216A, FAM8A1, FANCG, FANCL, FARSA, FAS, FASN, FASTKD4, FBL, FBLN1, FBN2, FBXO28, FBXW12, FCGBP, FDFT1, FDPS, FDX1, FEN1, FEZ2, FGA, FGFR1, FGFR4, FGG, FGL1, FH, FIBP, FJX1, FKBP1A, FKBP1B, FKBP4, FKBP5, FLNA, FN1, FNBP1, FNBP1L, FNBP4, FOSL1, FOXD1, FOXF2, FOXM1, FRMD4B, FRYL, FSCN1, FTO, FTSJ1, FZD2, FZD5, G0S2, GAA, GABRE, GADD45B, GADD45GIP1, GALC, GALNS, GALNT1, GALNT10, GALNT12, GALNT14, GALNT2, GALNT7, GAMT, GAPDH, GART, GAS6, GATAD1, GATM, GCC2, GCNT3, GEMIN4, GFOD1, GFPT1, GGNBP2, GGT1, GGTLC1, GHITM, GID4, GINS1, GINS2, GLRX, GLRX3, GLRX5, GLS, GMFB, GMPS, GNA11, GNAQ, GOLGA4, GOLGA5, GOLGA8A, GOLGA8B, GOLGB1, GOLM1, GOLPH3L, GOSR1, GPI, GPR137B, GPX2, GPX3, GRAMD1B, GRB10, GRB14, GREM1, GRIK2, GRK5, GRN, GRPEL1, GRSF1, GSN, GSPT1, GSR, GSTA1, GSTA4, GTF3C2, GUSB, GYS1, H1-0, H2AC25, H2AX, H2AZ1, H2AZ2, H2BC12, HACD1, HADH, HADHA, HAUS2, HAUS7, HAX1, HBEGF, HBG1, HCCS, HDGF, HDHD5, HEG1, HELLS, HEXB, HGD, HGSNAT, HHIPL2, HIF1A, HIKESHI, HILPDA, HK2, HLA-A, HLA-B, HLA-C, HLA-E, HLA-F, HLA-G, HMGA1, HMGB2, HMGB3, HMGN2, HMGN3, HMMR, HMOX2, HNMT, HNRNPA3, HNRNPC, HNRNPD, HNRNPL, HNRNPM, HPCAL1, HPGD, HPRT1, HRAS, HSD17B10, HSD17B14, HSP90AB1, HSPA12A, HSPA8, HUS1, ID1, ID2, ID3, IDE, IDH1, IDH2, IDS, IDUA, IER3, IFI16, IFI35, IFITM3, IFNGR1, IFRD2, IFT57, IGFBP3, IGFBP7, IGSF3, IL11, IL18, IL1R1, IL22RA1, IL32, ILF2, ILF3, ILK, IMP4, IMPDH1, IMPDH2, INA, INAVA, ING3, INHBA, INO80B, INPP1, INSIG1, IPO5, IPO7, IQCK, IQSEC1, IRAK1, IRAK1BP1, IRF7, IRS1, IRS2, ITGA5, ITGA6, ITGAV, ITGB3, ITGB4, ITIH5, ITM2B, ITPRID2, ITSN2, IVNS1ABP, JAG1, JARID2, JMJD1C, JPT1, JUP, KARS1, KCNJ16, KCNK1, KCNK3, KCTD5, KDM1A, KDM4B, KIAA0232, KIDINS220, KIF13B, KIF20A, KIF2C, KIF4A, KIF5B, KLC1, KLF4, KLF5, KLHL7, KRAS, KRIT1, KRT14, KRT16, KRT17, KRT18, KRT19, KRT8, KRT81, KRT86, KTN1, KYNU, LAMB3, LAMC1, LAMC2, LAMP1, LAPTM4A, LAPTM4B, LARP4, LARP7, LARS2, LAS1L, LBH, LDHA, LDLR, LDLRAD4, LDOC1, LEPROT, LGALS1, LGALS3, LGALS3BP, LGALS4, LGALS8, LGSN, LGTN, LHFPL2, LHPP, LIMK2, LMBRD1, LMCD1, LMNB2, LONP2, LOXL1, LOXL2, LPP, LRBA, LRP1, LRPPRC, LRRFIP1, LSM2, LSM4, LSM5, LSM7, LTB4R, LUC7L3, LURAP1L, LXN, M6PR, MACF1, MAF, MAGED4, MAN2A1, MAOA, MAP1LC3B, MAP2K1, MAP7, MAPK1, MAPK6, MARCKS, MAST4, MATN2, MBD4, MBNL1, MCAM, MCM4, MCM5, MCM6, MCM7, MCTS1, MDFIC, MDH2, MECR, MED13, MEGF9, MELK, METTL22, MFAP3L, MFGE8, MFHAS1, MFSD1, MGST2, MIA3, MICAL2, MICU2, MID1, MIF, MKNK1, MKNK2, MLLT3, MLPH, MLX, MMP2, MMP7, MOB1A, MON2, MPI, MPZL1, MR1, MRC2, MRPL11, MRPL15, MRPL17, MRPL18, MRPL22, MRPL23, MRPL24, MRPL3, MRPL35, MRPL4, MRPL40, MRPL58, MRPL9, MRPS11, MRPS12, MRPS16, MRPS17, MRPS2, MRPS27, MRPS30, MRPS7, MRTFB, MSH6, MT1F, MT1G, MT1H, MT1X, MT2A, MTA1, MTCH2, MTDH, MTF2, MTHFD1, MTMR11, MTSS1, MTUS1, MUC13, MUC3B, MVP, MXI1, MXRA7, MYC, MYCBP2, MYH9, MYL9, MYLK, MYO5C, MYO6, MYOF, MYRF, MZF1, MZT2B, N4BP2L2, NAB1, NADK, NAGLU, NARF, NBEA, NBN, NCAPD2, NCAPG2, NCAPH, NDRG1, NDRG3, NDUFA1, NDUFA6, NDUFA8, NDUFA9, NDUFB8, NDUFC2, NDUFS3, NDUFS7, NDUFV2, NEB, NEBL, NEK3, NET1, NETO2, NF1, NFATC2IP, NFYC, NHERF1, NHP2, NIBAN1, NID2, NIPSNAP1, NKTR, NME1, NME4, NMI, NONO, NOP16, NPAS2, NPRL3, NPTX1, NQO1, NR1H4, NR2F6, NRCAM, NRIP1, NSD2, NTAN1, NTHL1, NTRK3, NUCB2, NUDC, NUDT1, NUDT21, NUDT3, NUP155, NUP210, NUP37, NUP62, NUP85, NUP93, NUTF2, NXN, OAS1, OAZ1, OAZ2, ODC1, OFD1, OGT, OIP5, OPHN1, OSBPL10, OSBPL3, OSBPL8, OSER1, OTUD4, P2RX5, P3H2, P4HA1, P4HA2, PABPC4, PAFAH1B3, PAICS, PALLD, PAPSS2, PARK7, PARL, PARP1, PBLD, PCBP2, PCDH9, PCLAF, PCM1, PCMT1, PCNT, PCNX2, PCOLCE2, PCSK5, PCSK6, PDCD4, PDCD6, PDE4B, PDE4C, PDE4D, PDIA4, PDIA6, PDK1, PDLIM2, PDLIM5, PDLIM7, PDXK, PDZK1IP1, PEA15, PELI1, PF4, PFAS, PFDN2, PFDN4, PFKP, PFN1, PGF, PGK1, PHB1, PHC2, PHF10, PHF20L1, PHF3, PHGDH, PHKB, PHLDA1, PIAS1, PIGL, PIK3C2A, PIK3R1, PIKFYVE, PIMREG, PKM, PLA1A, PLA2G4A, PLAAT3, PLAAT4, PLAU, PLCB4, PLCE1, PLCXD1, PLEKHA5, PLK1, PLLP, PLP2, PLPP1, PLS1, PLSCR1, PLSCR4, PLXNA2, PLXNB1, PLXNB2, PLXND1, PMEPA1, PMS1, PNISR, PNO1, POGK, POLA2, POLD1, POLD2, POLE3, POLR1B, POLR1D, POLR2D, POLR2E, POLR2L, POLR3K, POLRMT, PON2, PON3, POP7, PORCN, PPARG, PPBP, PPIA, PPIG, PPIH, PPIP5K2, PPP1CA, PPP1CB, PPP1R14B, PPP1R7, PPP2CA, PPP3CA, PPP6C, PQBP1, PRC1, PRDX4, PRDX6, PREP, PRKACB, PRKCI, PRMT1, PRMT5, PROS1, PRPF4, PRPF40A, PRPS1, PRRC2C, PRSS23, PRSS3, PSAP, PSAT1, PSD3, PSMA7, PSMB2, PSMB3, PSMB4, PSMB5, PSMB6, PSMB7, PSMC3, PSMD2, PSMD4, PSMD6, PSME3, PSMF1, PSMG1, PSRC1, PTBP1, PTER, PTGS2, PTMS, PTP4A1, PTPN12, PTPRK, PTTG1, PURA, PVR, PWP1, PXDN, PXMP2, PYCARD, PYCR1, PYGB, PYGL, QPCT, RAB11FIP2, RAB15, RAB20, RAB22A, RAB27A, RAB29, RAB31, RAB32, RAB38, RAB3GAP1, RAB3GAP2, RABEPK, RABGGTB, RAD51, RAD51C, RALGAPA1, RAN, RANBP1, RANGAP1, RAP1B, RAP1GAP, RAP1GDS1, RAP2A, RAPGEF2, RARRES1, RBBP6, RBBP8, RBM26, RBM39, RBM4, RBM6, RBMX, RBP4, RCN1, RECQL, REEP5, RFC2, RFC5, RFK, RFTN1, RGL1, RGS10, RGS17, RGS2, RHEB, RHOQ, RIOK3, RITA1, RNASE4, RNASEH1, RNASEH2A, RND1, RND3, RNF10, RNF103, RNF114, RNF128, RNF13, RNF141, RNF4, RNF43, RO60, ROBO2, ROCK1, ROCK2, RPA1, RPA3, RPL14, RPL26L1, RPL28, RPL37A, RPL5, RPP21, RPP30, RPS21, RPS4Y1, RRAS2, RRBP1, RRM1, RRM2, RSU1, RTL8C, RUFY3, RUNX1, RUNX3, RUVBL2, RYBP, S100A2, S100A4, S100P, SAE1, SAMM50, SAP130, SAP30, SAR1A, SARAF, SART1, SCAF11, SCARA3, SCD, SCG5, SCN1B, SCNN1A, SCPEP1, SDCBP, SDHA, SDHB, SEC14L1, SEC24A, SEC61G, SEC62, SEC63, SEL1L, SELENBP1, SEMA3B, SENP6, SEPHS1, SERINC5, SERP1, SERPINA1, SERPINA3, SERPINB1, SERPINE1, SERPINE2, SERPINH1, SERTAD3, SET, SF3B1, SF3B3, SF3B5, SFN, SFPQ, SFRP1, SGK1, SH2B3, SH3BP4, SH3GLB1, SHC1, SHC2, SHLD2, SHMT1, SIGIRR, SIVA1, SKIC3, SLC12A2, SLC12A4, SLC12A7, SLC16A2, SLC16A4, SLC16A5, SLC17A3, SLC17A5, SLC1A1, SLC1A3, SLC1A5, SLC23A2, SLC25A15, SLC25A16, SLC25A3, SLC29A1, SLC2A1, SLC2A3, SLC30A1, SLC35E1, SLC35E3, SLC39A8, SLC3A2, SLC5A3, SLC67A1, SLC6A15, SLC7A11, SLC7A7, SLC9D1, SLCO1B3, SLIRP, SLK, SLPI, SLTM, SMAD3, SMAD7, SMARCA1, SMARCA2, SMARCAL1, SMC4, SMOX, SMS, SMYD3, SNAI2, SNAP29, SNRNP27, SNRNP40, SNRPA, SNRPB, SNRPD2, SNRPE, SNRPF, SNU13, SOX12, SOX4, SOX9, SP3, SPAG5, SPAST, SPINT2, SPN, SPP1, SPTBN1, SPTSSA, SQSTM1, SREK1, SRI, SRM, SRPX, SRRM2, SRRT, SRSF11, SRSF3, SRSF5, SRSF7, SRSF9, SSH1, SSR1, SSRP1, ST3GAL1, ST6GAL1, STAG2, STAT6, STC1, STC2, STEAP1, STIP1, STK17A, STK38, STMN1, STOM, STOML2, STRA6, STT3A, STX10, STYXL1, SUCLG1, SUCO, SULT1A1, SULT1A2, SUPT7L, SUZ12, SYNE2, SYNGR1, SYNGR3, SYNM, SYT17, TACC2, TACC3, TADA3, TAF1D, TAGLN, TANK, TAPBPL, TARBP1, TASL, TASOR2, TAX1BP1, TBC1D2, TBC1D8, TBCB, TBPL1, TBX3, TCEA2, TCF7, TCIM, TCN1, TCP1, TDP1, TDP2, TEAD4, TENT2, TESC, TFDP1, TFPI, TFRC, TGFB1, TGFB1I1, TGFB2, TGFBR2, TGM2, TGOLN2, THAP11, THBD, THBS1, THBS3, THOC2, THSD7A, THUMPD1, TIA1, TIMM10, TIMM17B, TIMM23, TIMP4, TK1, TLE1, TLK1, TM4SF1, TM4SF20, TM4SF4, TM4SF5, TM9SF4, TMBIM4, TMC5, TMED5, TMEM109, TMEM123, TMEM158, TMEM160, TMEM183A, TMEM260, TMEM41B, TMEM59L, TMEM97, TNFAIP2, TNFAIP3, TNFAIP6, TNFRSF1A, TNFSF10, TNNT1, TNPO1, TNS1, TOMM22, TOP2A, TP53, TP63, TPGS2, TPI1, TPM1, TPM2, TPP1, TPPP3, TPX2, TRA2A, TRAF3IP2, TRAF5, TRAM1, TRAM2, TRAPPC4, TRAPPC8, TRIM24, TRIP13, TRMT5, TSC22D1, TSNAX, TSPAN13, TSPAN4, TSPAN8, TSR1, TST, TTC3, TTC39A, TTF1, TTI2, TUBA1B, TUBA1C, TUBB, TUBB3, TUBB4B, TUBB6, TUBD1, TUBG1, TULP4, TXNIP, TXNL4A, TYMS, U2AF2, U2SURP, UBAC1, UBE2A, UBE2D2, UBE2G1, UBE2I, UBE2M, UBE2N, UBQLN4, UBR4, UBXN4, UBXN8, UCK2, UGP2, UGT1A4, UGT1A6, UPF2, UPF3B, UPP1, UQCRC1, UQCRFS1, UQCRH, URI1, USH1C, USP34, USP39, USP47, USP9X, VAMP8, VASP, VCAN, VDAC2, VEGFA, VEZF1, VGLL4, VKORC1, VPS13B, VPS13C, VPS26A, WAPL, WDR1, WDR45, WDR77, WNK1, WNT5A, WSB1, WWP1, WWTR1, XRCC6, YARS1, YBX1, YIPF6, YKT6, YWHAE, ZBED5, ZBTB20, ZBTB38, ZC3H14, ZC3H7B, ZDHHC17, ZDHHC3, ZFP36L2, ZFYVE16, ZFYVE26, ZHX2, ZMYM2, ZNF12, ZNF148, ZNF160, ZNF189, ZNF224, ZNF274, ZNF292, ZNF302, ZNF410, ZNF638, ZWINT, ZYX, ZZZ3
Column: 1471-2164-9-521-S10.xls-Supplemental_Table_S6-Unnamed_1
Caption: versus culture for the parental A549 line are listed in Additional File 9. The 2,**10**  Additional file 10Differential expression in A549 ρ0 xenografts and A549 ρ0 cell cultures. Probe sets showing differential expression in A549 ρ0xenografts and A549 ρ0 cell cultures are provided  Click here for file

Paper: PMC2612029 (part 1 of 2)
